Paper: PMC12213676
Gene lists read by software from the paper's tables and supplementary files (Rummagene). Names were converted to human gene symbols, whatever the organism studied; row order is not kept.

Column: Table1.docx-0-Gene_symbol
Genes (14): BUD23 CD38 CYP2C19 DNAJB14 NUMB PCSK2 PLAC1 PLEKHA5 PRAME SRD5A2 SSR4 TCF7 TICAM2 ZBTB41
